Source: Rummagene, which extracts columns of genes from supplementary tables. Genes are given as human symbols even where the study used another organism, and not in the table's order.

Genes (5): YAP1 AKR1C3 G6PD ME1 ME3
Column: 41467_2024_49298_MOESM1_ESM.pdf-3-NF2

Genes (7): ME1 IDH2 NF2 CANX IDH1 ME3 G6PD
Column: 41467_2024_49298_MOESM1_ESM.pdf-5-Unnamed_0

Paper: PMC11180199
